Paper: PMC8289482
Gene lists read by software from the paper's tables and supplementary files (Rummagene). Names were converted to human gene symbols, whatever the organism studied; row order is not kept.

Column: DataSheet1.xlsx-Table_S3-Table_S3_The_differential_expression_genes_by_RNA_sequencing
Caption: Click here for additional data file
Genes (221): ABCA1, ABCB4, ABCC3, ABCG1, ACADM, ACOX1, ACSL1, ACSL3, ACTB, ADAMTS9, ADRB2, AFP, AGT, AGTR1, AHNAK, ALB, ANXA2, APLN, APOA1, APOA5, APOC3, APP, APPL1, AQP9, ARRDC3, ASS1, ATF3, ATP7B, BAX, BCAT1, BIRC5, BMP6, C1QTNF1, CASP3, CASP7, CASP8, CCL19, CCL2, CCL20, CCL21, CCRL2, CD40, CD44, CDH5, CDKN1A, CDKN3, CFD, CHI3L1, CKAP4, CLCN2, CMKLR1, CP, CPT2, CRAT, CTPS1, CTSS, CXCL10, CXCL16, CYBA, CYP1A2, CYP2A6, CYP4A11, DHCR24, EGR1, EHBP1L1, ESM1, F3, FABP1, FABP4, FADS1, FAS, FDFT1, FETUB, FGF21, FGF23, FLT1, G6PC1, GCKR, GHR, GNMT, GOT1, GPNMB, GPT, GPT2, GSTK1, HJV, HMOX1, HSD17B11, HSD17B13, HSPB1, HSPH1, HYOU1, ICAM1, IDH1, IFIH1, IGFBP1, IGFBP3, IKBKB, IL18, IL18BP, IL1A, IL1B, IL1RN, INHBA, INSIG2, IRF7, IRGM, IRS1, IRS2, JUN, KCTD14, KHK, KLF6, KRT18, LBP, LCAT, LCN2, LCP1, LDLR, LGALS3, LGALS3BP, LIPA, LIPC, LOXL2, LPIN1, LPL, MAP3K5, MAP3K8, MCM3, MCM5, MMP13, MMP9, MSR1, MTHFR, MTTP, MYH10, MYH14, MYO1C, NAMPT, NDUFB10, NDUFC1, NFKB1, NLRC4, NLRP3, NNMT, NPC1L1, NR1H4, NRG4, OLR1, PCK1, PCSK9, PDGFA, PEMT, PHGDH, PIK3CD, PKM, PLAU, PLAUR, PLIN5, PLTP, PRKAB1, PRKAB2, PTGS2, PTPN1, PTX3, RAB32, RBP4, RDH5, RELA, RIPK3, RPS6KA3, RTN4, S100A9, SCD, SERPINE1, SERPINF1, SERPINH1, SLC10A1, SLC25A22, SLC27A5, SLC39A4, SLC40A1, SLPI, SOCS2, SOCS3, SOD2, SPP1, SPTAN1, SREBF1, ST8SIA1, STEAP4, TCF7L2, TERT, TGFB1, THBS1, THRSP, TIMP1, TLR1, TLR4, TLR6, TM6SF1, TMBIM1, TMEM97, TMOD3, TMSB4X, TNFAIP3, TNFRSF11B, TNFSF10, TPM3, TPM4, TRAF1, TRIB1, TTR, TUBA1C, UCP2, UQCR10, USP18, VCAM1, VIM, XBP1, ZC3H7B
